Paper: PMC12803845
Source: Rummagene, which extracts columns of genes from supplementary tables. Genes are given as human symbols even where the study used another organism, and not in the table's order.

Column: main.nxml-Table_1-Unnamed_0
Genes (63): ATP5F1A ATP5F1B ATP5F1C ATP5F1D ATP5F1E ATP5MC1 ATP5MC2 ATP5MC3 ATP5MF ATP5PD ATP5PF COX10 COX11 COX17 COX5A COX5B COX6A1 COX6B1 COX6C COX7A2L COX7C COX8A CYB5A CYB5R3 CYCS NDUFA1 NDUFA2 NDUFA3 NDUFA5 NDUFA7 NDUFA8 NDUFA9 NDUFAB1 NDUFB1 NDUFB2 NDUFB3 NDUFB4 NDUFB5 NDUFB6 NDUFB7 NDUFB8 NDUFC1 NDUFC2 NDUFS1 NDUFS2 NDUFS3 NDUFS6 NDUFS7 NDUFS8 NDUFV1 NDUFV2 SDHA SDHB SDHC SDHD UQCR10 UQCR11 UQCRB UQCRC1 UQCRC2 UQCRFS1 UQCRH UQCRQ
